Paper: PMC9241243
Source: Rummagene, which extracts columns of genes from supplementary tables. Genes are given as human symbols even where the study used another organism, and not in the table's order.

Column: 13287_2022_2948_MOESM1_ESM.docx-1-Gene_name
Caption: threshold cycle number. The sequences of the gene-specific primers are shown in Additional file **1**  Additional file 1: Table S1. Primer sequences used for the real-time qPCR analysis. Table S2. The angiogenesis-related genes and their relative expression levels in the ASC spheroid and sheet groups
Genes (80): ADAMTS1 LOXL2 STAT1 PDGFRA SPARC MDK ANPEP ROCK2 THBS2 HSPB1 VEGFC SRPX2 F3 THBS1 MFGE8 JUN TNFRSF12A ENPP2 MMP2 CXCL12 PLXND1 RRAS SFRP2 HIF1A PXN ATP2B4 ENG EMILIN1 EDNRA COL18A1 SPRED1 ACTG1 PLXDC1 DCN S1PR1 ADM FBLN5 WARS1 COL8A2 CLIC4 GADD45A MYDGF DDAH1 ANXA2 CREB3L1 NINJ1 FN1 CAV1 TGFBR2 ANGPTL4 SERPINE1 MYH9 EPAS1 VEGFB RTN4 HSPG2 RHOB ID1 CALD1 LGALS3 ARHGAP22 AGT HGF PLK2 SULF1 GREM1 COL4A2 EMP2 MMP9 RECK THY1 GLUL ITGA5 NFATC4 PGF SERPINF1 FLNA COL4A1 PNPLA6 HSPB6
